Paper: PMC10711239
Source: Rummagene, which extracts columns of genes from supplementary tables. Genes are given as human symbols even where the study used another organism, and not in the table's order.

Column: mmc1.xlsx-Sheet2-Supplementary_Table_2_Differential_ferroptosis-related_genes_between_the_asthma_and_healthy_group
Caption: Multimedia component 1
Genes (19): AKR1C3, ATG7, ATM, BECN1, CAV1, CD44, CEBPG, EMC2, IL6, LPCAT3, MAFG, MYB, NRAS, SETD1B, SLC40A1, SP1, TSC22D3, ZEB1, ZFP36

Column: mmc1.xlsx-Sheet2-Unnamed_1
Caption: Multimedia component 1
Genes (10): ARRDC3, ATF4, CARS1, CD44, DPP4, EPAS1, GOT1, NCOA4, PTGS2, VEGFA
